Paper: PMC12247440
Source: Rummagene, which extracts columns of genes from supplementary tables. Genes are given as human symbols even where the study used another organism, and not in the table's order.

Column: 12967_2025_6692_MOESM2_ESM.docx-1-Gene
Genes (7): CD274, CD86, CXCL2, CXCL8, GAPDH, IL10, MRC1
